Paper: PMC2901192
Gene lists read by software from the paper's tables and supplementary files (Rummagene). Names were converted to human gene symbols, whatever the organism studied; row order is not kept.

Column: mv-v16-1146.nxml--Unnamed_0; mv-v16-1146.nxml--Unnamed_8
Caption: and has been classified into four major types and 10 subtypes as listed in **Table 1**  Classification of Waardenburg syndromeGenes or lociPAX3MITF1p21-p13.38p23SNAI2SOX10EDNRBEDN3
Genes (6): EDNRB, SOX10, MITF, PAX3, SNAI2, EDN3
